Source: Rummagene, which extracts columns of genes from supplementary tables. Genes are given as human symbols even where the study used another organism, and not in the table's order.

Genes (36): TRPA1, MCOLN2, TRPV6, RYR2, TRPM3, PKD2L2, CATSPER1, TRPM4, TRPM7, TRPC7, MCOLN1, TRPM8, CATSPER4, PKD2L1, TPCN2, TRPV5, RYR1, TRPV4, TRPC6, PKD2, TRPC4, TRPM5, CATSPER2, CATSPER3, TRPM6, TRPM1, TRPC1, TRPC5, TRPV2, TRPV1, TRPC3, RYR3, MCOLN3, TRPM2, TRPV3, MCU
Column: 41467_2024_53528_MOESM1_ESM.pdf-0-gene_name

Genes (15): ACAT1, MVK, ICAM1, SELP, TRPM2, SQLE, IL6, MVD, DHCR7, TNF, SC5D, HMGCR, IL18, PMVK, SELE
Column: 41467_2024_53528_MOESM1_ESM.pdf-1-Target_gene

Genes (8): DHCR7, PMVK, HMGCR, ACAT1, SQLE, MVK, MVD, SC5D
Column: 41467_2024_53528_MOESM4_ESM.xlsx-fig_S1E-N_20_biological_replicates_from_independent_individuals

Paper: PMC11513106
